Paper: PMC10063665 (part 1 of 9)
Gene lists read by software from the paper's tables and supplementary files (Rummagene). Names were converted to human gene symbols, whatever the organism studied; row order is not kept.

Column: 42003_2023_4683_MOESM5_ESM.xlsx-Supp_Fig_14d-Souce_data_for_Supplementary_Fig_15d
Caption: species lineage that includes the extant human, chimpanzee, gorilla, and orangutan (Fig. 1a)5,6. SVA-lncRNA AK0573**2**  Supplementary Data 2
Genes (6): CHAF1B, FOXG1, GAPDH, NANOG, POU5F1, SOX2

Column: 42003_2023_4683_MOESM5_ESM.xlsx-Supp_Fig_17-Souce_data_for_Supplementary_Fig_18
Caption: species lineage that includes the extant human, chimpanzee, gorilla, and orangutan (Fig. 1a)5,6. SVA-lncRNA AK0573**2**  Supplementary Data 2
Genes (6): ADARB1, ATP5PF, DYRK1A, HEMK2, MRPL39, TRAPPC10

Column: 42003_2023_4683_MOESM7_ESM.xls-Genome-f_Gene_ID
Caption: for those involved in neurodevelopment and neurodevelopmental and neurological disease (Fig. 1f, Supplementary Data **4**)  Supplementary Data 4
Genes (772): A3GALT2, ABAT, ABCA1, ABCA10, ABCB5, ABCC2, ABHD12, ABHD6, ABI2, ABL2, ACAD10, ACADS, ACER2, ACER3, ACLY, ACOT11, ACOT7, ACSL3, ACSL4, ADAM19, ADAMTS14, ADCY8, ADGRB3, ADGRD1, ADGRV1, AFG2A, AGAP5, AGL, AGPAT3, AGTPBP1, AHI1, AIMP1, AKAP10, AKAP7, AKAP8, AKAP9, ALDH7A1, ALOX5, AMDHD1, ANAPC16, ANK2, ANKHD1-EIF4EBP3, ANKRD30BL, ANKRD45, ANXA2, APAF1, APLF, APLP2, APOBEC3A_B, AQP8, AQR, ARB2A, ARFGEF2, ARFIP1, ARHGAP19, ARHGAP21, ARHGAP28, ARHGAP39, ARHGAP5, ARID4B, ARL13A, ARL17A, ARMC1, ARMH3, ARNT, ARRDC2, ASH2L, ASRGL1, ATF2, ATG10, ATG3, ATG7, ATP2C1, ATP5MF-PTCD1, ATP6V1D, ATP7A, ATP8A2, ATRX, AXDND1, B4GALNT2, BCAS3, BCAT1, BCO2, BDP1, BEND6, BIRC6, BLOC1S2, BMPR2, BORCS5, BRAF, BRWD3, BTRC, C1QTNF7, C2CD3, C4orf51, C5orf34, C9, CAB39L, CABIN1, CACNA2D4, CACNB4, CAMK1D, CAMTA1, CAPN5, CAPZA1, CASK, CASP8, CASR, CATSPERT, CBFA2T2, CCDC12, CCDC126, CCDC137, CCDC148, CCDC163, CCDC183, CCDC38, CCDC60, CCDC66, CCDC7, CCDC73, CCDC91, CCNY, CCSER2, CCT3, CD2AP, CD38, CDC123, CDK14, CDK5RAP1, CDK5RAP2, CENPA, CEP112, CEP192, CEP44, CEP70, CFAP20DC, CFAP251, CFAP47, CFB, CHAF1B, CHCHD3, CHD6, CHI3L2, CHIC2, CHN2, CHORDC1, CLCN3, CLDN20, CLEC12A, CLIC4, CLIP1, CLN6, CNBD2, CNGB3, CNOT6, CNTN4, COBL, COG3, COL19A1, COL23A1, COLEC11, COMMD7, COPG2, CORO1C, CPA6, CPNE4, CRB1, CREBL2, CRELD1, CRLF2, CSPP1, CSTPP1, CTNNA1, CTNNBL1, CYP7B1, CYTH3, DAP3, DCBLD2, DDC, DDX1, DDX23, DEFB124, DERA, DLAT, DLEC1, DLGAP2, DMRT1, DMXL1, DNAAF4, DNAH12, DNAH17, DNAH8, DNAJC1, DNAJC25-GNG10, DNAJC3, DNMBP, DOCK3, DOCK4, DOK2, DRC2, DST, DTNB, DTWD2, DUSP1, DYSF, EDARADD, EDEM2, EEPD1, EHD4, EIF2B3, EIF3C, EIF3H, EIF4EBP2, EIF4G3, EIPR1, ELAPOR1, ELF1, ELOVL5, EMILIN2, ENAH, ENTPD1, EPB41L4A, EPHA6, EPSTI1, ERBIN, ERP44, ESCO1, ESF1, ESR1, EXOC6, EXOC6B, F11R, FAM117B, FAM120C, FAM168A, FAM20B, FAM234A, FANCD2, FANK1, FAR2, FBXL13, FBXL20, FBXO10, FBXW11, FCHSD2, FER, FGD4, FGF12, FNIP2, FRMD3, FSTL1, FUCA1, GABBR2, GABRA2, GABRG3, GAK, GALNT15, GALNT7, GAPVD1, GATB, GEMIN6, GKAP1, GLDC, GLRA3, GLUD1, GNAQ, GOLGB1, GOLIM4, GOLPH3, GOSR1, GPD2, GPHN, GPHRB, GPR15LG, GPR176, GRAMD1C, GRK5, HDAC8, HFM1, HGSNAT, HIGD1A, HLA-DRB1, HOOK3, HS2ST1, HSD17B6, HSF5, HSPBAP1, HTR1E, HYCC2, IARS1, IFT52, IFT81, IL1RAPL1, INPP5F, INTS4, INTS7, INTS9, IPCEF1, IPMK, IPO11, IQGAP2, IQGAP3, ITFG1, ITGAX, ITGB3BP, ITPR2, JAM2, JARID2, JAZF1, KATNAL1, KCND3, KCNH1, KCNH7, KCNJ6, KCTD8, KDM2A, KDM4C, KDM5B, KDM6A, KDM7A, KGD4, KIAA0232, KIAA1958, KIF15, KIF4A, KIF9, KLHL18, KLHL27, KLHL41, KPNA3, KRABD2, KSR2, LAMA1, LAMA2, LANCL2, LAPTM4B, LARP1B, LATS1, LCOR, LCP1, LDLRAD3, LEF1, LEPR, LETM1, LIMCH1, LIN28B, LLPH, LONP1, LPIN1, LRBA, LRFN5, LRP2, LRP4, LRRC37A3, LRRC49, LRRK2, LYPLA1, MACF1, MACROD2, MAD1L1, MAN1A2, MAP3K19, MAP4, MAPK1, MAPKAP1, MCUB, ME1, MED13, MED27, MEGF9, MELK, METTL16, METTL21A, METTL27, MFN2, MFSD6, MGA, MIA2, MKS1, MOB3B, MPZL1, MRLN, MROH8, MRPS23, MRPS25, MRS2, MRTFA, MSH2, MSH3, MTA3, MTFR1, MTG1, MYBL2, MYH10, MYH9, MYO1B, MYO5A, MYO9A, MYOT, N4BP2, NAALADL2, NAV2, NBAS, NBEAL1, NCAPG2, NCOR1, NDUFAB1, NEK1, NEK5, NELL1, NEMF, NF2, NFE2L3, NGEF, NKAIN3, NNT, NOL10, NOX5, NOXRED1, NPEPPS, NPLOC4, NPM1, NR2C1, NRCAM, NRF1, NRG3, NRXN1, NRXN2, NSL1, NSUN7, NT5C2, NUP155, NUP37, OAZ3, OCA2, OCLN, OIP5, OPHN1, ORAI1, ORC6, OSBP, OSBPL9, OSGEPL1, OSMR, OTOGL, P3H1, PAAF1, PACSIN2, PAK2, PALM2AKAP2, PARD3, PARN, PARP1, PARP8, PATL1, PBX3, PCBP3, PCDH7, PCED1B, PCMT1, PCP4L1, PCSK5, PCYOX1, PCYT1A, PDC, PDE11A, PDE1A, PDE4D, PEX5, PFKFB3, PGBD2, PGM2L1, PHF11, PHF8, PHKA1, PI4K2B, PIAS1, PIGU, PIK3C2G, PITPNC1, PKHD1, PLA2G6, PLCB1, PLCB4, PLCL1, PLEKHA5, PLEKHA7, PLGRKT, PNPT1, POC1B, POFUT2, POLA1, POLDIP3, POLH, PPARD, PPHLN1, PPIL2, PPP2R5A, PPP6R3, PRKCB, PRKN, PRORP, PRPSAP2, PRSS41, PSEN1, PSPC1, PTBP2, PTGES3L, PTH2R, PTPN11, PTPN12, PTPN13, PTPN14, PTPN2, PTPN4, PTPN9, PTPRA, PTPRG, PXDNL, QNG1, QTMAN, R3HCC1L, RAB11FIP3, RAB2A, RAB3GAP1, RAB3IP, RAB7A, RABGAP1L, RAD54L2, RALGAPB, RANBP17, RANBP2, RAP1GDS1, RASGEF1A, RBBP9, RBL1, RBM19, RBM6, RC3H2, RCBTB1, RCC1L, RCN1, RCOR1, RELL1, REPS2, RERE, RFTN2, RFX7, RGS6, RGSL1, RHEX, RMDN2, RNASE10, RNF103-CHMP3, RNF115, RNF180, RNF185, RNF214, RNGTT, RPF2, RPS10-NUDT3, RPS6KC1, RPTOR, RRAGB, RRM1, RSKR, RUBCN, RWDD2B, SAMTOR, SAXO1, SCAMP1, SCLY, SCML4, SCN8A, SCRN1, SCYL2, SDF2, SDHAF3, SEC24D, SEC63, SEH1L, SELENOI, SENP7, SERAC1, SESN1, SFI1, SGMS1, SH3D19, SH3PXD2A, SHMT1, SHPK, SHQ1, SIMC1, SLAIN2, SLC16A9, SLC17A5, SLC17A6, SLC25A12, SLC25A24, SLC26A11, SLC30A10, SLC30A6, SLC35F3, SLC35G2, SLC37A3, SLC38A9, SLC47A2, SLC66A3, SMOC1, SMYD3, SNAPC3, SNW1, SNX2, SNX24, SNX25, SNX27, SNX8, SOAT2, SPATA22, SPATA6, SPATC1, SPECC1L, SPICE1, SPRED2, SPTBN1, SPTLC1, SQSTM1, SRPRB, SSBP2, SSBP3, ST6GALNAC1, ST6GALNAC3, STAB2, STAG1, STAM2, STARD13, STARD9, STAT5B, STIP1, STK33, STKLD1, STON1, STON1-GTF2A1L, STRIP2, STX18, STXBP5L, SUCLG2, SUCO, SV2C, SVOPL, SYNDIG1, SYNE2, SYNRG, SYTL4, TACC2, TAF1, TAF13, TAFA2, TBCA, TBCD, TCHH, TEC, TECPR2, TENM2, TENM4, TENT5D, TET3, TEX11, THADA, THRAP3, THSD4, TIMD4, TLN2, TM9SF4, TMBIM4, TMC1, TMC7, TMEM116, TMEM45B, TMEM62, TMEM69, TMOD3, TMTC4, TNFRSF8, TNKS, TOM1L2, TOP3A, TOX2, TRIM16, TRPM6, TSPAN9, TTC33, TTC39B, TTLL5, TULP4, TUT7, TXNDC15, TXNRD1, U2SURP, UBA6, UBAP2, UBE2E1, UBE2W, UBOX5, UBR1, UBR3, UBTD1, UBXN7, UGGT2, UGT1A4, UIMC1, ULK4, UNC13B, USP13, USP49, USP9X, UTRN, UVRAG, VAMP7, VEZT, VPS13B, VPS8, VWA3B, VWA8, WAPL, WARS1, WDR20, WDR33, WDR70, WDTC1, WHR1, WNK3, WWP1, XK, XPO7, XPR1, XRCC6, XYLB, YAF2, YARS1, YEATS4, YIPF4, YTHDF3, ZAN, ZC3H11A, ZC3HAV1, ZDHHC11, ZDHHC15, ZDHHC20, ZEB1, ZFYVE9, ZMAT3, ZMIZ1, ZMYND8, ZNF138, ZNF263, ZNF398, ZNF442, ZNF486, ZNF487, ZNF512, ZNF560, ZNF662, ZNF680, ZNF709, ZNF791, ZRANB3, ZSWIM5, ZSWIM7, ZYG11A, ZYG11B

Column: 42003_2023_4683_MOESM7_ESM.xls-Genome-l_Gene_ID
Caption: for those involved in neurodevelopment and neurodevelopmental and neurological disease (Fig. 1f, Supplementary Data **4**)  Supplementary Data 4
Genes (669): ABAT, ABCA10, ABCB5, ABI2, ACOT11, ACSM4, ADAM20, ADCY10, ADGRV1, ADIG, AEBP2, AGBL4, AGL, AGPAT3, AHI1, AKAP7, AKAP8L, AKAP9, ALDH1A1, ALDH2, AMDHD1, ANK2, ANKHD1, ANKRD2, ANKRD28, ANKRD9, ANKS6, APAF1, APBB2, APLF, APLP2, APOBEC3B, APOH, ARFGAP2, ARFGEF1, ARHGAP28, ARL11, ARL16, ARL6, ARMC10, ARPP19, ARRDC2, ASPA, ASRGL1, ATF2, ATG10, ATP11A, ATP2A2, ATP2C1, ATP5PF, ATP6V0A4, ATP8A2, AXDND1, B3GNT6, BACE1, BBS5, BCAS3, BDP1, BEND6, BIRC6, BOLA3, C10orf67, C2, C3orf70, C4B_2, CABIN1, CACNG3, CALML4, CAMK1D, CAMTA1, CASP6, CASP8, CATSPERD, CBFA2T2, CC2D1B, CC2D2A, CC2D2B, CCDC121, CCDC138, CCDC148, CCDC42, CCDC6, CCDC66, CCDC7, CCDC91, CCNDBP1, CCNF, CD160, CD274, CD81, CDC25A, CDHR1, CDK7, CEP128, CEP192, CEP57L1, CEP70, CEP78, CFAP92, CHD7, CHST11, CHST2, CHST3, CISD1, CLCN3, CLDN14, CLDN20, CLEC12A, CLK4, CNBD1, CNKSR3, CNTN4, COL12A1, COL9A1, COMMD9, COQ7, COX7B2, CPA6, CPSF4, CRB1, CREBL2, CRLF3, CSF2RA, CST7, CSTF2, CTNNA1, CTNNBL1, CTNS, CTSE, CUEDC1, CUL2, CYBB, CYP1B1, CYP26C1, DAB2, DCAF12, DCBLD2, DDC, DDX1, DDX4, DEFB123, DLEC1, DLG2, DMRT3, DMXL1, DNAH12, DNAJB13, DNAJC1, DNAJC10, DNAJC15, DNMBP, DNMT3B, DOK2, DPCD, DPYSL5, DRC1, DRC3, DTD2, DTL, DTNBP1, DTWD2, DUSP16, DYNLT2B, DYSF, ECE1, ECHDC2, EED, EFCAB7, EFEMP1, EHBP1, EIF2AK4, EIF2S1, EIF3B, EIF3C, EIF3H, EIF4G3, ELAPOR1, ELOC, ENO1, EPB41L4A, ERICH6B, ESPNL, ESR1, ESYT2, EXOC4, FAM117B, FAM120C, FAM151A, FAM220A, FAM221A, FAM236A, FAM47C, FAM90A1, FANCD2OS, FAR2, FASLG, FASTKD5, FBXO33, FEM1B, FERMT3, FGD4, FGD6, FGF10, FGF18, FGFBP1, FHIT, FKBP11, FKBP14, FMNL2, FNTA, FRAT1, FRMD6, FRS2, FUCA1, FXYD4, FYTTD1, FZD1, GAK, GALNT15, GALNT4, GALNT7, GAPVD1, GDNF, GDPD2, GEMIN6, GGPS1, GIMD1, GINS1, GJD4, GLP1R, GNG10, GNRH2, GOLGB1, GPD2, GPHN, GPHRB, GPLD1, GPR18, GPR34, GPR52, GPR85, GRAMD1C, GSX2, GTF2A1L, GTF2H2C, GTF2IRD2B, GTSF1L, GXYLT2, HAL, HAT1, HAVCR1, HDAC8, HECTD2, HECTD3, HERC2, HES2, HFM1, HMBOX1, HMGN5, HNRNPA0, HNRNPA2B1, HNRNPK, HPF1, HPS6, HS2ST1, HSPBAP1, HTR1E, IARS1, ICA1L, IDNK, IFT56, IGF1, IGSF11, IL9R, INIP, INPP5F, INTS13, INTS4, INVS, IQGAP2, IRAK3, ITGAD, KCNE3, KCNE4, KDM2A, KDM4C, KDM6A, KIAA0825, KIAA1614, KIF27, KIF9, KLF8, KLHL18, KLHL27, KLHL41, KRABD1, LAMP5, LARP1B, LCOR, LETM1, LGALS8, LIMCH1, LOXL4, LPIN1, LPIN2, LPO, LRBA, LRFN5, LRIG2, LRP11, LRP4, LRRC30, LRRC37A, LRRC37A2, LRRC63, LRRC70, LRRTM2, LRTM2, MACF1, MACROD2, MAFF, MAGT1, MAN2B1, MANF, MAP3K19, MAP4, MAPKAP1, MARS2, MAST2, MATCAP2, MCCC2, MCHR1, MED1, MED20, MED27, MEGF9, METTL27, MFSD6, MGA, MICU2, MIIP, MMACHC, MNMIP1, MORN3, MOV10, MPZ, MRLN, MRM2, MRNIP, MROH8, MRPL15, MRPL45, MRPS33, MS4A8, MSANTD3, MSH2, MTA3, MTFR1, MTMR12, MTMR4, MUC19, MXRA7, MYBL2, MYH9, MYLK3, MYOM3, NAA11, NAALADL2, NABP1, NALCN, NBEA, NBEAL1, NBEAL2, NBPF4, NCOR1, NDUFAF5, NDUFB3, NDUFB4, NEK3, NELL1, NEU2, NF2, NIPAL4, NKAIN3, NKIRAS1, NLRC4, NNT, NOL10, NOL11, NOX5, NPEPPS, NPIPB7, NPM2, NR2E3, NRG3, NRXN1, NUP43, NUSAP1, OCA2, ODAD4, OMP, OPHN1, OPLAH, OR4C13, OSBPL9, OSMR, OSTM1, OTOGL, P2RY2, P3H1, PACRG, PAIP1, PALB2, PALM2AKAP2, PARG, PARN, PARPBP, PATL1, PBX3, PCBD2, PCMTD1, PCSK5, PDE4B, PEX5L, PFKFB3, PGAM4, PGBD2, PHAX, PHC2, PIH1D2, PIK3CA, PIP, PKD2L1, PLA2G4E, PLCB1, PLCZ1, PLEKHB1, PLPPR4, PNPLA8, PNRC1, POFUT2, POLA2, POLH, POLQ, POLR2D, POPDC1, POTEA, POU5F1B, PPARD, PPHLN1, PPIC, PPIL2, PPM1F, PPME1, PPP1R3G, PPP2R5A, PPP6R3, PRKAA1, PROCR, PRPSAP2, PRRG4, PRRT3, PRSS21, PRSS35, PRSS48, PRTFDC1, PSIP1, PSMA6, PTBP2, PTGS2, PTH2R, PTPN4, PTPRG, PTS, QTMAN, R3HDM1, RAB3D, RAB3GAP1, RAB3IP, RAB6B, RABGAP1L, RAD54L2, RANBP17, RAP1A, RASGRF2, RASGRP2, RBL1, RBM45, RBM5, RBSN, RC3H1, RC3H2, RCBTB1, RCOR3, REPS2, REXO4, RFC5, RGS11, RGS6, RGS7BP, RHOH, RMDN1, RNASE10, RNASEL, RND1, RNF103, RNF213, ROCK2, RPL26, RPN2, RPP14, RPS10, RPTN, RPTOR, RRAGA, RSKR, S100PBP, SCAMP1, SCGB3A1, SCN8A, SDF2, SDR9C7, SEC23B, SEC24D, SEC63, SEH1L, SELENOH, SENP5, SENP8, SERAC1, SETDB1, SETDB2, SFI1, SHLD2, SHMT1, SIMC1, SLAIN1, SLAIN2, SLC15A5, SLC17A8, SLC24A2, SLC35A5, SLC35G2, SLC47A2, SLC49A4, SLC5A9, SLC7A3, SLC8A3, SMKR1, SMTNL2, SNAPC3, SNRPD1, SNRPE, SNRPG, SNTA1, SNU13, SNX24, SNX25, SPACA5, SPECC1, SPECC1L, SPESP1, SPICE1, SPMIP2, SPPL3, SPRN, SPRY1, SSH1, ST6GALNAC5, STAB2, STAR, STARD9, STAT5A, STK10, STON1-GTF2A1L, SYNE2, SYNRG, TACC2, TAF1, TATDN3, TBC1D14, TDRKH, TENM4, TENT5C, TENT5D, TEX9, TGFB3, THADA, THAP10, TLN2, TMBIM4, TMEM164, TMEM167B, TMEM181, TMEM222, TMEM237, TMEM45B, TMEM62, TMTC4, TNFRSF1B, TNKS, TOMM5, TOP3A, TOR3A, TP53INP2, TRAF3, TRAPPC12, TRMT2B, TSACC, TSGA13, TSPAN10, TSPAN5, TSR2, TSTD1, TTC19, TTC24, TUT7, UBA6, UBR1, UBR3, UBXN7, UGGT2, UGT1A3, UIMC1, ULK4, UNC13B, USP16, UTP23, UVRAG, VEZT, VIPAS39, VOPP1, VPS13B, VWA3B, WAPL, WARS1, WDR11, WDR70, YAF2, YIPF7, ZAN, ZBTB35, ZCCHC4, ZDHHC11, ZDHHC15, ZFAND4, ZKSCAN2, ZMIZ1, ZMYM5, ZMYND8, ZNF12, ZNF239, ZNF263, ZNF277, ZNF280B, ZNF286A, ZNF346, ZNF398, ZNF426, ZNF503, ZNF506, ZNF564, ZNF750, ZNF770, ZNF799, ZNF823, ZNF827, ZRANB3, ZYG11B

Column: 42003_2023_4683_MOESM7_ESM.xls-Genome_wout_short-f_Gene_ID
Caption: for those involved in neurodevelopment and neurodevelopmental and neurological disease (Fig. 1f, Supplementary Data **4**)  Supplementary Data 4
Genes (1468): A3GALT2, A4GALT, AADAT, ABAT, ABCA10, ABCA12, ABCB5, ABCC2, ABHD12, ABHD4, ABHD6, ABI2, ABL2, ABO, ABR, ACAD10, ACADS, ACER1, ACER2, ACER3, ACLY, ACOT11, ACOT7, ACOX2, ACSL3, ACSL4, ACTBL2, ACTR3B, ADAM19, ADAM29, ADAMTS14, ADAMTS20, ADCK1, ADCY8, ADCYAP1R1, ADGRB3, ADGRD1, ADGRL4, ADGRV1, ADORA3, AFF1, AFF4, AFG2A, AGAP5, AGGF1, AGL, AGPAT3, AGTPBP1, AHI1, AICDA, AIMP1, AK2, AKAP10, AKAP11, AKAP7, AKAP8, AKAP9, AKIRIN2, ALG10, ALG10B, ALKAL1, ALOX5, AMDHD1, AMHR2, ANAPC16, ANGEL1, ANGPTL7, ANGPTL8, ANK2, ANKHD1-EIF4EBP3, ANKRD30B, ANKRD30BL, ANKRD31, ANKRD45, ANO6, ANXA1, ANXA2, AP5M1, APAF1, APCDD1, APLF, APLP2, APOD, APOH, APPBP2, AQP7, AQR, ARB2A, ARFGEF1, ARFGEF2, ARFIP1, ARHGAP12, ARHGAP15, ARHGAP19, ARHGAP21, ARHGAP28, ARHGAP32, ARHGAP5, ARHGEF37, ARID4B, ARL13A, ARL17A, ARL4A, ARL4C, ARMC1, ARMCX2, ARMH1, ARMH3, ARNT, ARRDC2, ARSJ, ARX, ASCC2, ASH2L, ASRGL1, ASS1, ATF2, ATG10, ATG3, ATG7, ATL2, ATOH1, ATOH7, ATP2C1, ATP5MF-PTCD1, ATP6V1D, ATP6V1G3, ATP7A, ATP8A2, ATP8B2, ATP8B4, ATRX, ATXN2, ATXN7L3B, AXDND1, AZIN1, B3GALT2, B4GALNT2, B4GALT4, BACH1, BAG3, BAMBI, BANF2, BARD1, BATF3, BBS12, BCAS3, BCAT1, BCDIN3D, BCOR, BDP1, BEND6, BHLHE40, BIN1, BIRC6, BLOC1S2, BLOC1S4, BMP15, BMP4, BMP5, BMPR2, BMS1, BNC2, BORCS5, BPIFA2, BPNT2, BRAF, BRD3, BRDT, BRMS1L, BRWD3, BTG3, C12orf75, C2CD3, C2CD4B, C3orf38, C4orf51, C5orf34, C6orf89, C9, CAB39L, CABIN1, CACNA2D4, CACNB4, CACUL1, CAMK1D, CAMK2D, CAMTA1, CAND1, CAPN5, CAPZA1, CAPZA3, CARMIL1, CARTPT, CASK, CASP8, CASR, CATSPERT, CAV1, CAVIN1, CBFA2T2, CBLB, CBX3, CCDC12, CCDC126, CCDC148, CCDC158, CCDC163, CCDC38, CCDC60, CCDC63, CCDC66, CCDC7, CCDC91, CCNL1, CCNT1, CCNY, CCSER1, CCSER2, CCT3, CCZ1B, CD109, CD163, CD2AP, CD38, CD3E, CD82, CD83, CD86, CDC123, CDC42BPA, CDK14, CDK5RAP1, CDK5RAP2, CDRT15L2, CECR2, CENPA, CENPF, CEP112, CEP162, CEP192, CEP44, CEP70, CFAP20DC, CFAP251, CFAP47, CFB, CHAF1B, CHCHD3, CHCHD7, CHD6, CHI3L2, CHIT1, CHLSN, CHN2, CIB4, CLCN3, CLDN3, CLEC12A, CLIC4, CLIP1, CLN6, CLPB, CLTB, CMKLR1, CNBD2, CNGB3, CNKSR3, CNOT6, CNTN4, CNTNAP5, COBL, COG3, COL13A1, COL19A1, COL23A1, COL24A1, COLEC11, COLEC12, COMMD7, COPG2, CORO1C, CPA6, CPN1, CPNE4, CPSF2, CRACDL, CRB1, CREB5, CREBL2, CRELD1, CRIPTO3, CRLF2, CRNN, CRYBB2, CSMD1, CSNK1A1L, CSPP1, CSTPP1, CTNNA1, CTNNA3, CTNNBL1, CTNND1, CTSF, CTSL, CTSS, CTTN, CXCR3, CXorf49B, CYB561, CYBC1, CYP1A1, CYP7B1, CYTH3, DACH2, DAP3, DAXX, DCBLD2, DCLK1, DCTN6, DDC, DDI1, DDX1, DDX23, DEF6, DEFB124, DEGS2, DENND3, DENND6A, DGKG, DGKQ, DHRS2, DIPK2B, DLAT, DLEC1, DLGAP2, DLGAP3, DMRT1, DMXL1, DNAAF4, DNAH12, DNAH17, DNAH8, DNAJA2, DNAJB9, DNAJC1, DNAJC11, DNAJC13, DNAJC25-GNG10, DNAJC3, DNAL4, DNMBP, DOCK3, DOCK4, DOK2, DPY19L2, DPYSL2, DRC2, DST, DTNB, DTNBP1, DTWD2, DUSP16, DUSP26, DYNC1I2, DYNC1LI1, DYNLL2, DYSF, E2F1, EDARADD, EDEM1, EDEM2, EDIL3, EEF2KMT, EEPD1, EFCAB13, EGLN1, EGLN3, EGR2, EHD4, EIF2B3, EIF2S2, EIF3C, EIF3CL, EIF3H, EIF4EBP2, EIF4G3, EIF5A2, EIPR1, ELAPOR1, ELAVL4, ELF1, ELOVL5, EMB, EMILIN2, EMSY, ENAH, ENOX1, ENTPD1, EPB41L4A, EPHA6, EPSTI1, ERBIN, ERO1B, ERP44, ERV3-1, ESCO1, ESF1, ESR1, EXOC6, F11R, F2R, FAM110C, FAM117B, FAM120C, FAM168A, FAM170A, FAM174A, FAM193B, FAM20B, FAM234A, FANCD2, FANK1, FARS2, FASTKD1, FBXL17, FBXL20, FBXL4, FCHSD2, FER, FGD4, FGF12, FGF7, FILIP1, FLRT1, FLRT2, FMO5, FNDC1, FNIP2, FOXB2, FOXR1, FRAS1, FRMD3, FSCB, FSIP2, FSTL1, FUCA1, FXN, FYN, GABBR2, GABRA2, GABRG3, GALNT15, GALNT7, GAPT, GAPVD1, GARIN1A, GAS7, GATB, GCFC2, GCKR, GEM, GEMIN6, GEMIN8, GIMAP8, GJA1, GK, GKAP1, GLDC, GLRA3, GLUD1, GMPS, GNA14, GNAQ, GNL3L, GNPDA1, GNPDA2, GOLGA6L7, GOLGB1, GOLPH3, GON4L, GOSR1, GP5, GPAT4, GPATCH2, GPCPD1, GPD1L, GPD2, GPER1, GPHN, GPHRB, GPR12, GPR132, GPR146, GPR15LG, GPR176, GPR21, GPR33, GPR45, GRAMD1C, GRIK3, GRK5, GRXCR1, GSAP, GSTA1, GSTP1, GTF2H5, GTSF1, H1-7, H2AZ2, HACD1, HAX1, HCAR2, HCN1, HDAC8, HDDC2, HDGFL1, HENMT1, HEY2, HFM1, HGSNAT, HIGD1A, HILPDA, HLA-DOA, HLA-DRB1, HLA-E, HNRNPF, HOOK3, HOPX, HORMAD1, HPF1, HRNR, HS2ST1, HS6ST1, HSD17B6, HSPA4, HSPBAP1, HTN3, HTR1D, HTR1E, HTR5A, HYAL1, HYCC1, HYCC2, HYI, HYOU1, IARS1, ID4, IFT22, IFT52, IFT56, IFT81, IFTAP, IGF2BP1, IGL, IL12A, IL1RAPL1, IL2RA, IL38, IL6, IMPG1, INPP5F, INSIG1, INTS4, INTS7, INTS9, IP6K2, IPCEF1, IPMK, IPO11, IQCF3, IQGAP2, IQGAP3, ITFG1, ITGA6, ITGAX, ITGB1BP2, ITGB3BP, ITLN1, ITPR2, IYD, JAM2, JARID2, JAZF1, KATNAL1, KCND3, KCNH1, KCNH5, KCNH7, KCNJ6, KCNMB3, KCTD8, KDM2A, KDM4C, KDM5B, KDM6A, KDM7A, KGD4, KHDRBS2, KIAA0232, KIAA0586, KIAA1958, KIF11, KIF15, KIF4A, KIF9, KLF4, KLF5, KLF8, KLHL18, KLHL23, KLHL27, KLHL33, KLHL41, KLHL42, KLHL6, KLRG2, KNL1, KPNA3, KRABD2, KRT82, KSR2, LALBA, LAMA1, LAMA2, LANCL2, LARP1B, LASP1NB, LAT, LBP, LCOR, LCP1, LDLRAD3, LDLRAP1, LEF1, LETM1, LGALSL, LHFPL4, LIMCH1, LIN28B, LLPH, LMO2, LNP1, LONP1, LPAR4, LPIN1, LRBA, LRFN2, LRFN5, LRP2, LRP4, LRPAP1, LRPPRC, LRRC37A3, LRRC49, LRRC70, LRRC74A, LRRC8C, LRRK2, LRRN3, LSMEM1, LTF, LURAP1, LUZP4, LY6D, LYLDT1, LYPLA1, LYPLAL1, MAB21L2, MACF1, MACROD2, MAD1L1, MAEL, MAN1A2, MAP3K19, MAP3K2, MAP4, MAP9, MAPK1, MAPK3, MAPKAP1, MAT2B, MC2R, MCUB, MDH1, ME3, MED13, MED27, MED30, MEGF9, MELK, METTL15, METTL16, METTL21A, METTL27, METTL2B, MFN2, MFSD6, MGME1, MIA2, MICA, MID1IP1, MIGA1, MIIP, MIPOL1, MIS18BP1, MKS1, MLN, MMP16, MNS1, MOB3B, MOBP, MOGAT1, MPHOSPH10, MPPE1, MPZL1, MRLN, MROH1, MROH8, MRPL1, MRPL57, MRPS23, MRPS25, MRPS26, MRPS9, MRS2, MRTFA, MS4A1, MS4A10, MS4A12, MS4A3, MS4A5, MS4A6A, MSH2, MSH3, MTA3, MTERF1, MTFR1, MTG1, MTMR3, MUC21, MYBL2, MYCL, MYH10, MYH9, MYO1B, MYO1D, MYO5A, MYO9A, MYOC, MYOT, MYRFL, N4BP2, NAALADL2, NABP1, NBAS, NBEAL1, NBPF3, NBPF6, NCAPG2, NCAPH, NCBP3, NCOR1, NDUFA9, NDUFAB1, NEFL, NEK1, NEK5, NELL1, NEMF, NF2, NFE2L3, NGEF, NGF, NINL, NIPBL, NKAIN3, NLK, NLRP1, NMNAT2, NMUR1, NMUR2, NNAT, NNT, NOX5, NOXRED1, NPEPPS, NPIPB7, NPLOC4, NPM1, NPTX1, NRCAM, NRF1, NRG3, NRIP1, NRXN1, NRXN2, NSL1, NT5C2, NTN4, NUP153, NUP155, NUP160, NUP35, NUP37, NUPR2, NUS1, NUSAP1, NVL, NXF3, NXNL2, NXPH1, NXPH2, NYAP1, OASL, OAZ3, OCA2, OCLN, OIP5, OPHN1, OR10J1, OR10P1, OR11G2, OR13A1, OR1D2, OR1L3, OR2AE1, OR2T27, OR2Y1, OR2Z1, OR4A47, OR4E2, OR4N2, OR52E4, OR56A3, OR5AU1, OR5M8, OR6C70, OR8B3, OR8J3, OR8S1, ORAI1, ORC6, OSBP, OSBPL3, OSBPL9, OSGEPL1, OSMR, OTOGL, OTUD6A, OXCT2, P3H1, PAAF1, PABPC1, PABPC1L2B, PACSIN2, PAGE3, PAK1, PAK2, PALM2AKAP2, PARD3, PARN, PARP14, PARP8, PASD1, PATE4, PATL1, PAX8, PBDC1, PBX3, PCBP3, PCDH19, PCDH7, PCED1B, PCLO, PCMT1, PCNX1, PCP4L1, PCSK5, PCYOX1, PCYT1A, PDE11A, PDE1A, PDE4D, PDE9A, PDGFRA, PDIA6, PDK1, PDP1, PDPN, PDS5B, PEX5, PFKFB3, PGBD2, PGM2L1, PGP, PGRMC1, PHACTR1, PHB1, PHF11, PHF8, PHKA1, PI4K2B, PIAS1, PICALM, PIEZO2, PIGG, PIGU, PIGV, PIGZ, PIK3CB, PIK3R1, PIM3, PITPNC1, PKD1L1, PKHD1, PKP2, PLA2G4A, PLAC8, PLAT, PLCB1, PLCB4, PLCL1, PLEKHA5, PLEKHA7, PLGRKT, PLOD2, PLPPR4, PLXNA2, PNKD, PNP, PNPT1, POC1B, POC5, POF1B, POFUT2, POLA1, POLDIP3, POLH, POLK, POTEA, PPA1, PPARD, PPHLN1, PPID, PPIL2, PPP1R3B, PPP1R8, PPP2R5A, PPP4R3A, PPP6R3, PRAMEF10, PRAMEF17, PRAMEF8, PRAMEF9, PRB2, PRDM13, PRDX3, PREP, PRF1, PRIM2, PRKAA1, PRKAG3, PRKCB, PRKN, PRM1, PRMT3, PROK2, PRORP, PRPF8, PRPSAP2, PRR23E, PRSS36, PRSS41, PRSS48, PRUNE2, PRXL2C, PSEN1, PSME4, PSPC1, PTAR1, PTBP2, PTCHD1, PTCHD4, PTGES3L, PTH2R, PTPN11, PTPN13, PTPN14, PTPN2, PTPN4, PTPN9, PTPRA, PTPRG, PXDNL, PXN, PYGL, QNG1, QTMAN, R3HCC1L, RAB11FIP1, RAB19, RAB20, RAB23, RAB27A, RAB2A, RAB3GAP1, RAB3IP, RAB6A, RAB7A, RABGAP1L, RAD54L2, RALGAPA1, RALGAPB, RANBP17, RANBP2, RANGAP1, RAP1GDS1, RAP2A, RAPGEF2, RASGEF1A, RASGEF1B, RBBP6, RBBP9, RBFOX1, RBL1, RBM19, RBM6, RBP7, RBSN, RC3H2, RCBTB1, RCN1, RCOR1, RDH16, REEP1, REEP3, REEP6, RELL1, REPS2, RERE, RFC4, RFPL4B, RFTN2, RFX7, RGS10, RGS2, RGS8, RGS9, RGSL1, RHEX, RMDN2, RMND1, RMP64, RNASE10, RNASEH2C, RNF103-CHMP3, RNF112, RNF115, RNF144A, RNF180, RNF185, RNF19A, RNF19B, RNF214, RNF24, RNGTT, RNH1, ROBO1, ROBO2, ROCK1, RPA4, RPF2, RPL32, RPP21, RPS10-NUDT3, RPS24, RPS26, RPS6KC1, RPS7, RPTN, RPTOR, RRAGB, RRM1, RSKR, RUBCN, RUBCNL, RWDD2B, RYR2, S100A11, S100A2, SAMHD1, SAMTOR, SARDH, SAXO1, SAXO6, SBNO1, SCAF11, SCAMP1, SCAMP2, SCGB2A2, SCML4, SCN8A, SCRN1, SCYL2, SDF2, SDHAF3, SDK1, SEC24D, SEC61G, SEC63, SEH1L, SELENOI, SELENOP, SEMA4F, SENP7, SERAC1, SESN1, SESN3, SESTD1, SFI1, SFRP5, SGMS1, SGPP1, SH2D1B, SH2D6, SH3D19, SH3PXD2A, SHB, SHCBP1, SHISA5, SHMT1, SHPK, SHQ1, SIAH2, SIKE1, SIL1, SIMC1, SKAP2, SLAIN2, SLAMF6, SLC16A2, SLC16A9, SLC17A5, SLC17A6, SLC17A8, SLC23A2, SLC25A12, SLC25A24, SLC25A36, SLC25A51, SLC26A3, SLC28A2, SLC28A3, SLC30A10, SLC30A6, SLC35F2, SLC35F3, SLC35G3, SLC37A3, SLC38A9, SLC40A1, SLC46A1, SLC47A2, SLC4A3, SLC5A5, SLC66A3, SLCO5A1, SLITRK5, SMC2, SMCO1, SMO, SMOC1, SMPDL3A, SMURF2, SMYD3, SNAI2, SNAP25, SNAPC3, SNRPC, SNRPE, SNTG1, SNW1, SNX19, SNX24, SNX25, SNX27, SNX3, SNX8, SOAT2, SOWAHB, SOX2, SPA17, SPACA5, SPATA18, SPATA22, SPATA6, SPATC1, SPECC1L, SPICE1, SPIN4, SPOCK1, SPRED2, SPRY2, SPTBN1, SPTSSA, SQOR, SQSTM1, SRCIN1, SRI, SRP54, SRP9, SRPK2, SRPRB, SRSF1, SRSF10, SSBP2, SSBP3, SSX5, ST3GAL1, ST6GALNAC1, ST6GALNAC3, STAB2, STAG1, STAM2, STARD13, STARD9, STK33, STKLD1, STON1, STON1-GTF2A1L, STON2, STRIP2, STS, STX12, STX19, STXBP5L, SUCLG2, SUCO, SULT1B1, SUMO3, SV2C, SVOPL, SYNDIG1, SYNE2, SYNRG, SYT6, SYTL2, SYTL4, TACC2, TACR3, TAF1, TAF13, TAF9B, TAFA2, TAFA3, TAOK1, TASL, TBCA, TBCD, TBL1XR1, TBPL2, TBX22, TCHH, TCIM, TCN2, TDRD7, TEC, TECRL, TENM2, TENM4, TENT5B, TENT5D, TET3, TEX11, TFAP2D, TFPI, TGIF2LY, THADA, THOC5, THRAP3, THSD4, THY1, TIMD4, TIPRL, TLN2, TLR1, TLR4, TLR8, TM4SF1, TM9SF4, TMBIM4, TMC1, TMC7, TMED7, TMEM116, TMEM132E, TMEM134, TMEM154, TMEM207, TMEM239, TMEM45B, TMEM62, TMEM65, TMEM67, TMOD3, TMTC4, TNFRSF21, TNKS, TOM1L2, TOP3A, TOR4A, TRERF1, TRHDE, TRIM16, TRIM26, TRIM32, TRIM33, TRIM56, TRIM64, TRIM72, TRIOBP, TRIQK, TRPM1, TRPM6, TRPV3, TSBP1, TSKU, TSN, TSPAN13, TSPAN14, TSPAN9, TSPYL5, TTC29, TTC33, TTC39B, TTC5, TTLL5, TUBA1C, TUG1, TULP4, TUT7, TXNDC15, TXNRD1, U2SURP, UBA6, UBAP2, UBE2E1, UBE2U, UBE2W, UBIAD1, UBOX5, UBR1, UBR2, UBR3, UBTD1, UBTF, UBXN7, UFM1, UGGT1, UGGT2, UGT1A4, UIMC1, ULK1, ULK4, UMPS, UNC13B, UNC13C, URB2, USP13, USP7, USP9X, USP9Y, UTP14C, UTRN, UTS2R, UVRAG, VAMP1, VAMP7, VCX3A, VCY, VEZT, VIRMA, VKORC1, VN1R3, VPS13B, VPS37C, VPS54, VPS8, VSTM5, VWA3B, VWA8, WAPL, WARS1, WASF3, WDR13, WDR20, WDR33, WDR47, WDR70, WDTC1, WFDC10A, WHR1, WNK3, WWP1, XAGE5, XIRP1, XIRP2, XK, XPO7, XPR1, XRCC4, XRCC6, XYLB, YAF2, YARS1, YEATS4, YIPF4, YTHDF3, YWHAE, ZAN, ZBTB9, ZC3H11A, ZC3HAV1, ZC4H2, ZCCHC13, ZDBF2, ZDHHC11, ZDHHC15, ZDHHC20, ZEB1, ZER1, ZFP42, ZFP57, ZFYVE9, ZMAT3, ZMAT4, ZMIZ1, ZMYM3, ZNF138, ZNF141, ZNF263, ZNF273, ZNF292, ZNF318, ZNF442, ZNF486, ZNF487, ZNF500, ZNF512, ZNF560, ZNF562, ZNF662, ZNF664, ZNF680, ZNF682, ZNF695, ZNF709, ZNF770, ZNF791, ZNF90, ZRANB3, ZSCAN20, ZSWIM5, ZSWIM7, ZXDA, ZYG11A, ZYG11B
